Paper: PMC11002805 (part 3 of 3)
Gene lists read by software from the paper's tables and supplementary files (Rummagene). Names were converted to human gene symbols, whatever the organism studied; row order is not kept.

Column: Table_5.XLSX-mmu-miR-301b-miRTarbase
Genes (367): ABCA1, ABL2, ABRAXAS2, ACBD5, ACVR1, ADAM10, ADAM19, ADAM22, ADAMTS8, ADARB1, ADCYAP1R1, ADH5, ADPGK, AFF4, AGFG1, ALDH3A2, ANKRA2, ANKRD26, ANKRD52, ANTXR1, AP1M1, APCDD1, APLP2, ARAP2, AREL1, ARHGAP21, ARHGAP24, ARHGAP29, ARL6IP1, ARPC4, ARRDC3, ASIC2, ASPSCR1, ASXL3, ATF2, ATP2A2, ATP2B2, ATP6V1H, ATPSCKMT, ATRN, AUH, B3GALNT1, B3GALT2, B4GALT6, BRMS1L, BTBD7, C1GALT1, CACNA2D1, CALD1, CAMK2N1, CAV1, CBLB, CCDC88A, CD81, CDC42, CDC42BPA, CDS1, CDS2, CEP112, CEP120, CHST1, CLN6, CLTC, CLU, CMTM3, CMTM6, CNOT10, CNR1, CNTN3, COX5B, CPEB4, CSMD1, CSRNP2, CTSO, CTTNBP2NL, CXCL14, CYB5D2, CYP46A1, CYP4X1, DCAF12L1, DCBLD2, DCUN1D2, DNAJC9, DPH3, DPP6, DPYSL2, DRD1, DSEL, DYNLL2, EDNRB, ENO2, ENPP4, ENPP5, EOGT, EPC2, EPDR1, ERRFI1, ESYT2, ETNK1, ETV5, EZH1, FAM117B, FAM184A, FAT3, FBXW5, FCHO2, FERMT2, FGFR1OP2, FICD, FKBP1B, FLVCR2, FNBP1, FOXO3, FRMD4A, FRMPD4, FSTL5, FYN, FZD6, GABBR2, GADD45A, GALC, GFRA2, GID4, GLRX5, GNG12, GOLT1B, GPCPD1, GPR158, GRAMD1A, GRB10, GREM2, GRIA4, GRIN2B, GRIN3A, GTF2I, HAUS6, HDAC8, HECW2, HEG1, HLF, HMGCLL1, HOMEZ, HPCA, HPRT1, HSPA12A, HTR5A, IL6ST, INCENP, ING2, INHBB, INPP5E, IQGAP2, ITM2B, JMY, JTB, KCNA1, KCNT2, KDM2A, KIF21A, KIF5A, KIF5C, KLF10, KLF7, KLF9, KMT5B, LAMP1, LDHB, LDLR, LDLRAD4, LGALS8, LNPEP, LRCH1, LRP1B, LRRC55, LRTM2, LSAMP, MAP1B, MAP3K12, MAP3K5, MCM7, MEOX1, MFAP3L, MGLL, MINDY2, MLH3, MPRIP, MSI2, MTCL3, MTMR12, MTMR4, MTMR6, MTSS2, MUL1, MYH10, N4BP1, NAA50, NAP1L3, NDUFS4, NF1, NFATC3, NFIA, NFIX, NFYA, NHSL2, NPAT, NPNT, NPY2R, NRARP, NSD3, NUDCD3, NUDT10, NUP62, PAFAH1B1, PANK1, PAPOLA, PAPSS2, PARG, PATL1, PBXIP1, PCNX1, PDE4B, PEX11A, PFN2, PHF3, PI4K2A, PIANP, PICALM, PIGK, PIK3C2B, POLQ, POMGNT2, PPM1D, PPM1L, PPP1CB, PPP1R21, PPP2CA, PPP6R3, PRKCH, PRNP, PROS1, PRRG3, PSD3, PSME4, PVR, PYGO2, RAB10, RAB11B, RAB11FIP4, RALA, RALBP1, RALGPS1, RASGEF1A, RB1, RB1CC1, REPS2, RGMA, RGS7BP, RNF103, RNF11, RNF128, RNF216, RNF38, RO60, ROBO1, RPH3A, RRAGD, SALL3, SCAMP5, SCAPER, SCARA5, SCN3B, SEC63, SEL1L3, SEMA3C, SEMA4G, SEPHS1, SEPTIN4, SETD7, SGCB, SH3D19, SH3RF3, SIK1, SIMC1, SKI, SKIDA1, SLC17A6, SLC17A7, SLC1A2, SLC24A2, SLC24A3, SLC35F3, SLC39A10, SLC47A1, SLC49A4, SLC7A11, SLC9A2, SLITRK5, SMAP1, SMOC2, SNIP1, SNN, SNX27, SOCS6, SORBS2, SP1, SRRM2, SRSF2, ST8SIA3, STAM, STARD13, STIM2, STRIP2, STXBP5L, SYT1, SZRD1, TACC1, TAOK1, TBC1D12, TECPR1, TEF, TENM3, TEX2, TGFBR1, THEM6, TIMP2, TMCC1, TMED4, TMEM245, TMEM25, TMEM9B, TMX4, TNFRSF21, TNPO1, TOGARAM1, TRAF3, TRIB2, TSPAN9, TSPYL2, TTYH3, TXNIP, UBAP2L, UBE3B, UBL3, UBXN4, USP3, USP32, USP33, WDR44, WDR47, WNK1, XPNPEP3, XRN1, YTHDC2, YWHAB, ZBTB1, ZBTB37, ZCCHC24, ZDHHC20, ZDHHC8, ZEB2, ZFAND4, ZFP41, ZHX3, ZKSCAN8, ZMAT3, ZMYM2, ZNFX1

Column: Table_5.XLSX-mmu-miR-301b-result
Genes (200): ABCA1, ABL2, ABRAXAS2, ACBD5, ACVR1, ADAM22, ADCYAP1R1, ADPGK, AFF4, AGFG1, ALDH3A2, ANKRD52, ANTXR1, APCDD1, APLP2, ARAP2, ARRDC3, ASPSCR1, ASXL3, ATF2, ATP2A2, ATP2B2, ATPSCKMT, ATRN, B3GALNT1, BTBD7, C1GALT1, CAMK2N1, CBLB, CCDC88A, CD81, CDC42BPA, CDS1, CHST1, CLTC, CLU, CNR1, CPEB4, CSMD1, CTSO, CXCL14, DCBLD2, DCUN1D2, DNAJC9, DPH3, DPYSL2, DSEL, DYNLL2, ENPP5, EOGT, EPC2, ESYT2, ETNK1, ETV5, FERMT2, FNBP1, FRMD4A, FSTL5, FZD6, GABBR2, GADD45A, GPCPD1, GPR158, GRB10, GREM2, GRIN2B, GRIN3A, GTF2I, HECW2, HEG1, HLF, HOMEZ, HSPA12A, HTR5A, IL6ST, INHBB, IQGAP2, JMY, KCNA1, KDM2A, KIF5A, KIF5C, KLF10, KLF7, KMT5B, LDLR, LDLRAD4, LNPEP, LRCH1, LRP1B, LRRC55, LRTM2, LSAMP, MAP3K12, MEOX1, MFAP3L, MGLL, MINDY2, MPRIP, MSI2, MTMR12, N4BP1, NAA50, NAP1L3, NF1, NFIA, NFIX, NFYA, NHSL2, NPAT, NPNT, NRARP, NSD3, NUDCD3, NUDT10, PAFAH1B1, PBXIP1, PCNX1, PHF3, PI4K2A, PIGK, PPM1L, PPP6R3, PRKCH, PRNP, PROS1, PSD3, PYGO2, RAB10, RAB11B, RALBP1, RASGEF1A, RB1, RNF11, RNF216, RNF38, ROBO1, RRAGD, SALL3, SCARA5, SEC63, SEL1L3, SEPHS1, SEPTIN4, SETD7, SGCB, SH3D19, SIK1, SKI, SKIDA1, SLC17A7, SLC1A2, SLC24A2, SLC24A3, SLC35F3, SLC39A10, SLC49A4, SLC7A11, SLC9A2, SLITRK5, SMOC2, SNIP1, SNN, SNX27, SOCS6, SP1, SRSF2, ST8SIA3, STAM, STARD13, STIM2, STXBP5L, SZRD1, TAOK1, TBC1D12, TECPR1, TENM3, TGFBR1, TIMP2, TMEM245, TMEM9B, TNPO1, TOGARAM1, TRAF3, TRIB2, TSPYL2, TTYH3, TXNIP, UBAP2L, UBL3, USP3, USP32, USP33, WNK1, YTHDC2, ZBTB37, ZEB2, ZHX3, ZMAT3, ZMYM2
